Source: Rummagene, which extracts columns of genes from supplementary tables. Genes are given as human symbols even where the study used another organism, and not in the table's order.

Genes (26): ATM ATRX BLM BRCA1 BRCA2 ERCC5 FANCC FANCD2 FANCG FANCI FANCL FEN1 PARP1 POLB POLH POLK POLQ RAD18 RAD9A RBBP8 REV1 REV3L TDP1 WRN XPA XRCC6
Column: oncotarget-07-59795-s002.docx-0-Gene
Caption: cell line and its isogenic mutants were knocked out in specific DNA repair pathways (**Supplementary Table S1**)

Paper: PMC5312349
